Gene lists read by software from the paper's tables and supplementary files (Rummagene). Names were converted to human gene symbols, whatever the organism studied; row order is not kept.

Genes (5): ASNS, ATF3, EIF2AK4, RORC, RPS6KB1
Column: animals-15-00104.nxml-Table_3-Genes

Paper: PMC11718969
